Gene lists read by software from the paper's tables and supplementary files (Rummagene). Names were converted to human gene symbols, whatever the organism studied; row order is not kept.

Genes (515): ZNF81, SPIN2A, KLF8, IGSF1, IKBKG, FGF16, AKAP14, SMS, WDR45, FMR1, SSR4, TCEAL6, UBQLN2, BEX4, RPS4X, PABIR2, PNMA6A, CHIC1, NAP1L3, MSN, RBMX, TCEAL4, RAP2C, CFP, ELF4, ZC3H12B, PGRMC1, FRMPD3, PABPC5, PLCXD1, MAGED1, H2BW2, USP51, ZNF41, BEX5, FAM133A, SMARCA1, ZNF630, CCDC120, RNF113A, CDK16, RPL10, GRIA3, RNF128, PCSK1N, ATP6AP1, LPAR4, ABCB7, ZMYM3, APOOL, SLC25A5, RAB39B, TCEAL7, ARHGEF6, COX7B, LAS1L, PHKA1, SHROOM2, GCNA, MCF2, SPIN2B, TBC1D25, PQBP1, GK, CITED1, VBP1, TCEAL9, RBM3, ZXDA, TCEAL1, COL4A6, PIGA, DMD, PCYT1B, DYNLT3, TMLHE, GPKOW, MECP2, SMIM10, PDHA1, PRPS1, TSPAN7, PIN4, LDOC1, LAGE3, SCML2, PBDC1, PABIR3, STAG2, WWC3, DCX, GPR82, ZNF449, PLXNA3, UBE2A, ZIC3, SLC9A7, PSMD10, HAUS7, RHOXF1, USP9X, FAM50A, PABPC1L2A, HMGN5, CA5B, ARHGAP6, USP27X, PRRG3, KCNE5, ZCCHC12, CENPI, KANTR, FTSJ1, VAMP7, FGF13, RBM10, AMMECR1, CSTF2, PRPS2, PHF6, HTR2C, RTL8C, UTP14A, PLS3, NAA10, SCML1, TMSB15B, PRKX, IL13RA1, PNMA3, FHL1, MID1IP1, EFHC2, CLCN5, CCDC22, RAB33A, PTCHD1, EDA, ZNF280C, NUP62CL, TNMD, EFNB1, DCAF12L1, SPRY3, LANCL3, NUDT10, MAGT1, LAMP2, KLHL15, TRAPPC2, PHF8, MTMR1, ZNF711, ITGB1BP2, ARMCX5, PDZD4, SH3BGRL, GPR173, FAM120C, SLC25A53, NKRF, RP2, BCAP31, HTATSF1, ELK1, BCORL1, NDUFB11, L1CAM, DNASE1L1, WDR44, MAGED2, TRMT2B, PPP1R3F, SPIN4, TMEM31, ABCD1, GABRA3, DHRSX, PNCK, RRAGB, SLC25A43, USP11, ACOT9, SATL1, THOC2, EMD, FANCB, GPM6B, CTPS2, TFE3, MED14, ARMCX4, CHM, POLA1, WAS, ITM2A, APOO, ALG13, KLHL13, SHOX, CDKL5, GEMIN8, HS6ST2, ZNF674, RTL8B, SLC6A8, FAM199X, SERTM2, PCDH11X, STEEP1, MORC4, FGD1, RPL36A, NRK, PDZD11, SMIM10L2A, GPRASP3, IRS4, PLP2, GSPT2, SNX12, RGN, ZNF185, PIR, DLG3, TENM1, LRCH2, GRIPAP1, UPRT, CENPVL3, GTPBP6, ATP11C, FAAH2, MED12, SUV39H1, HEPH, XK, SLC38A5, TMSB15A, ARMCX1, MOSPD1, TCEAL8, PRDX4, HDAC6, MAGEE1, TAF1, RTL5, NHS, EDA2R, NHSL2, CCNQ, PRICKLE3, RPS6KA3, TAF9B, TIMM17B, INTS6L, RPGR, ASB9, SAT1, KDM5C, MOSPD2, CSF2RA, HMGB3, KCND1, PHKA2, STK26, VCX3B, ZCCHC18, TRO, RBBP7, DKC1, VMA21, YY2, KRABD4, SYAP1, ADGRG2, XIAP, OGT, IDH3G, F8A1, ATP6AP2, SRPX, COL4A5, SH3KBP1, TSC22D3, APEX2, PRRG1, CD99L2, AIFM1, TCEANC, RBMX2, MAOA, CMC4, AMOT, F8A3, NALF2, DACH2, TBL1X, PPP2R3B, CACNA1F, G6PD, GPRASP1, SHROOM4, HPRT1, ANOS1, SLC9A6, UBA1, LHFPL1, MMGT1, SYP, APLN, TSPAN6, MAOB, ZBED1, TIMM8A, CD99, TCEAL2, MXRA5, SMIM10L2B, AFF2, PLP1, TSPYL2, WNK3, DGKK, JADE3, RTL8A, C1GALT1C1, MCTS1, NKAP, KLHL34, DCAF12L2, OCRL, OPHN1, GPR143, TEX11, MAGEH1, ZNF75D, BRWD3, ZC4H2, TAF7L, GLA, MAGEA4, MBNL3, MORF4L2, CHRDL1, NLGN3, RAI2, PIM2, XG, CASK, ASMT, DOCK11, BEX1, HSD17B10, AR, PNPLA4, BEX2, AKAP17A, TMEM187, FOXO4, SLC10A3, VSIG1, UXT, IDS, F8, ZFX, SLC25A14, IGBP1, ARSL, NDUFA1, NEXMIF, CXorf38, PNMA5, SLC7A3, MPP1, DUSP9, DDX3X, PJA1, NSDHL, TMEM35A, GRPR, MAGIX, WDR13, ACSL4, CDX4, MSL3, ARHGAP4, EIF1AX, EGFL6, CCDC160, EOLA1, RPL39, BEX3, PRAF2, KIF4A, NLGN4X, UPF3B, TMEM185A, EIF2S3, CLCN4, RBM41, KLHL4, OFD1, PCDH19, BRCC3, GYG2, NXT2, SOX3, CLTRN, FUNDC2, AP1S2, VCX, ARMCX6, NUDT11, BGN, ZDHHC9, FAM3A, MAP7D3, MAP3K15, SLC25A6, HUWE1, RENBP, ASMTL, ENOX2, PDK3, KDM6A, RLIM, FUNDC1, GDPD2, TMEM164, ZBTB33, TIMP1, YIPF6, ATRX, GPC4, PAGE4, OTUD5, TAB3, IQSEC2, ZNF182, REPS2, SLITRK4, GNL3L, GDI1, TCEAL3, SMC1A, DIAPH2, SLC16A2, ERCC6L, ARAF, STARD8, SLC35A2, SYN1, CNKSR2, RAB9B, PLAC1, SOWAHD, ZDHHC15, ARMCX2, ZXDB, ZNF275, HDAC8, HCCS, BCOR, TXLNG, TSR2, GPC3, CHST7, FLNA, NBDY, TBC1D8B, BCLAF3, PORCN, IRAK1, HCFC1, GPRASP2, ARSD, MBTPS2, ATP7A, GABRE, PAK3, AMER1, NONO, VCF2, PGK1, ARHGEF9, UBL4A, PABPC1L2B, PUDP, MTMR8, GAB3, NAP1L2, EOLA2, EBP, SPIN3, TMEM47, RPS6KA6, ATG4A, RIBC1, GABRQ, CAPN6, TCEAL5, HNRNPH2, CUL4B, MTM1, CETN2, HDX, RAB9A, RPA4, ARMCX3, TMSB4X, ZRSR2, MAP7D2, MID1, ZMAT1
Column: mmc4.xlsx-ADSC-X-linked_genes
Caption: is listed in the key resources table. The related statistical data is provided in **Table S3**  Table S3. Statistical data in scRNA-seq, related to Figures 1, 3, S2, and S5

Genes (497): CLCN4, PNMA3, MID1, ATP11C, FGF13, ATP7A, GPRASP2, USP27X, NALF2, ASMTL, GDPD2, KLHL34, RPL10, NKRF, HDAC8, DUSP9, ZCCHC12, MAGIX, RTL8B, SYAP1, SH3BGRL, CLCN5, GRPR, RTL5, RLIM, TMEM35A, FGD1, GPC3, PHF8, SPIN2A, TAF7L, RGN, IDH3G, AP1S2, ARMCX4, ZNF41, RBM41, TCEAL7, TRMT2B, IRAK1, APLN, DYNLT3, STARD8, KLHL4, SERTM2, CLTRN, TBC1D8B, RBBP7, ERCC6L, SLC25A53, BEX3, KIF4A, EDA2R, TCEAL5, SLITRK4, MAGED1, MTMR1, TCEAL3, SLC7A3, BRCC3, TMEM47, NLGN4X, PTCHD1, INTS6L, RAB39B, WDR44, TIMM8A, ZBTB33, STAG2, EBP, RAB9A, TMSB4X, HCCS, STEEP1, KRABD4, IRS4, ATP6AP1, PDZD4, CSF2RA, KDM5C, ELF4, SMIM10, GNL3L, AMMECR1, MOSPD1, TCEANC, OTUD5, SPIN3, SHROOM2, WAS, ZNF280C, DACH2, LAMP2, EIF1AX, RNF113A, THOC2, RPS6KA6, TBL1X, PNCK, SAT1, NUP62CL, IL13RA1, PIR, HPRT1, SLC25A14, GK, UBL4A, SHROOM4, PNPLA4, CCDC22, APOO, MOSPD2, RPL39, ZDHHC15, HEPH, PRAF2, WDR13, EOLA1, G6PD, NKAP, GLA, AKAP17A, FUNDC1, PAK3, RIBC1, POU3F4, POLA1, ALG13, DLG3, KDM6A, USP11, ZNF81, SLC9A7, MECP2, MAGED2, UPRT, FMR1, IDS, RP2, NLGN3, DGKK, ZXDB, DIAPH2, PLP2, PABIR3, PQBP1, HMGB3, NUDT11, NAP1L2, TFE3, F8A1, RBMX, PLAC1, MSN, NHS, CFP, PDHA1, TSR2, HNRNPH2, HCFC1, PRRG3, AMOT, PIM2, ARMCX1, SNX12, CTPS2, ACSL4, SMARCA1, CMC4, XIAP, F8A3, F8, GPR82, ATP6AP2, PLP1, TAF9B, ATG4A, SMIM10L2A, TRAPPC2, TSC22D3, IKBKG, EDA, CUL4B, SSR4, HAUS7, MMGT1, KCND1, SPIN2B, BGN, NDUFB11, DHRSX, GPR143, PDZD11, PIN4, OFD1, RBM3, PRPS1, PGRMC1, PABPC1L2A, OCRL, ZBED1, TXLNG, GEMIN8, ZMYM3, TSPAN6, PNMA6A, TBC1D25, PAGE4, TCEAL8, PRDX4, CDKL5, HDAC6, ARHGEF9, ZNF182, CAPN6, TCEAL9, RPL36A, HS6ST2, TIMM17B, YY2, LHFPL1, NEXMIF, SLC16A2, ARMCX5, SLC25A43, TCEAL2, SMS, SMC1A, RAI2, RRAGB, FLNA, CACNA1F, COL4A6, ABCB7, MCF2, ENOX2, ARHGAP4, BEX5, CENPI, AMER1, SLC25A6, MAP7D2, VMA21, APOOL, WNK3, CHST7, GTPBP6, SLC9A6, EFNB1, TSPYL2, LRCH2, GAB3, HUWE1, SCML1, TRO, USP9X, TMLHE, GDI1, HSD17B10, ZIC3, FAM120C, ZNF711, TMSB15A, UBQLN2, ABCD1, GYG2, FAM3A, EMD, ANOS1, USP51, GRIA3, MORC4, MAOB, ELK1, STK26, DKC1, DDX3X, CCDC120, TMEM164, NSDHL, YIPF6, TENM1, TMEM185A, NRK, FGF16, ZNF630, FUNDC2, MBNL3, DCX, RAB9B, RPS6KA3, CENPVL3, UBA1, MORF4L2, SYN1, FOXO4, NDUFA1, RBMX2, PLCXD1, TMEM187, BEX1, RPS4X, TCEAL1, SRPX, ZC3H12B, EIF2S3, PRRG1, MTMR8, GRIPAP1, BCAP31, ZC4H2, MED12, CXorf38, SCML2, CHM, LAS1L, MBTPS2, FAM50A, NHSL2, FAM199X, ZXDA, RENBP, SLC25A5, UXT, DCAF12L1, HTATSF1, MSL3, SYP, EFHC2, ZNF185, GABRQ, PABIR2, PRKX, ACOT9, UBE2A, MID1IP1, KANTR, DMD, MTM1, PPP1R3F, ZCCHC18, APEX2, SH3KBP1, CITED1, GPKOW, IQSEC2, VCF2, ZMAT1, ARHGEF6, TAB3, ASB9, PBDC1, PCDH11X, SLC38A5, BCOR, PLS3, PLXNA3, TMEM31, GABRA3, GCNA, NAP1L3, C1GALT1C1, ZNF674, CD99L2, SMIM10L2B, CCDC160, CD99, CSTF2, ADGRG2, RPGR, COX7B, MAGT1, XK, CNKSR2, ITGB1BP2, AKAP14, ZRSR2, AR, MAOA, PUDP, OPHN1, RTL8C, PORCN, TCEAL4, KLHL13, AFF2, CHIC1, LAGE3, CDK16, CASK, ZFX, DOCK11, CA5B, TSPAN7, TCEAL6, BCORL1, MAP7D3, CETN2, HDX, LPAR4, PCYT1B, COL4A5, FHL1, AIFM1, MPP1, SUV39H1, ASMT, PRICKLE3, VBP1, PHKA2, ARMCX6, PJA1, PIGA, SATL1, FANCB, NAA10, ERAS, PDK3, TMSB15B, MAGEE1, MCTS1, PRPS2, FAM133A, VAMP7, TNMD, FTSJ1, PABPC5, ZDHHC9, KCNE5, FAAH2, RAP2C, IGBP1, GPRASP3, RBM10, MED14, SLC10A3, TIMP1, DNASE1L1, ZNF275, BRWD3, BCLAF3, GABRE, ARAF, PPP2R3B, PCSK1N, REPS2, UTP14A, NXT2, GPR173, KLHL15, MAGEA4, GPC4, EOLA2, CDX4, MAGEH1, UPF3B, NUDT10, ZNF449, GPM6B, SPIN4, PGK1, NONO, BEX4, HTR2C, SOWAHD, ITM2A, PABPC1L2B, ZNF75D, ATRX, HMGN5, LDOC1, L1CAM, BEX2, SLC6A8, GSPT2, CCNQ, WWC3, GPRASP1, WDR45, SOX3, TAF1, PCDH19, JADE3, RAB33A, SLC35A2, ARMCX3, ARSD, NBDY, PHKA1, PHF6, OGT, KLF8, RTL8A, CHRDL1, PSMD10, IGSF1, ARMCX2
Column: mmc4.xlsx-SEES1-X-linked_genes
Caption: is listed in the key resources table. The related statistical data is provided in **Table S3**  Table S3. Statistical data in scRNA-seq, related to Figures 1, 3, S2, and S5

Genes (503): CFP, HDAC6, AP1S2, UTP14A, COX7B, TCEAL1, NONO, FAM3A, FGD1, LAMP2, CHST7, PRRG3, MOSPD2, FAM199X, CASK, CTPS2, MBNL3, ABCD1, RAP2C, FLNA, ZXDB, MECP2, ENOX2, RPS4X, SLC25A43, GCNA, TSPYL2, NHS, MAP7D2, TCEAL7, HSD17B10, EDA2R, SPIN2B, RPL10, KCNE5, WDR45, GPR82, NSDHL, MAGED2, TRO, ERAS, PAK3, LAS1L, TCEAL3, CCDC22, MAGT1, PNCK, PRPS1, ARMCX3, MPP1, PAGE4, RRAGB, KLHL4, HAUS7, BEX4, ATP6AP1, SLC25A53, GRIA3, VSIG1, ZDHHC9, ARHGEF6, CA5B, STAG2, MBTPS2, FAM133A, ATRX, DYNLT3, TMSB15A, PLAC1, FUNDC2, UBL4A, CAPN6, PABIR2, LDOC1, ARHGAP6, SRPX, RLIM, BCOR, ATP6AP2, OGT, IDS, NKAP, GK, SHROOM2, MAP3K15, ASMTL, NLGN3, BCORL1, TCEAL4, IGSF1, DCX, YY2, F8, PDHA1, OCRL, THOC2, G6PD, FHL1, SPIN4, RBMX, DOCK11, ZMYM3, BEX3, GLA, BEX1, SMIM10, MOSPD1, RIBC1, ZCCHC18, MID1IP1, FGF13, PQBP1, TBC1D25, TIMM17B, CENPI, POU3F4, CLCN4, ALG13, HUWE1, VCX, RBMX2, XIAP, HNRNPH2, ARAF, GPM6B, ERCC6L, SMS, CMC4, CLCN5, HCCS, MTMR1, ZDHHC15, CACNA1F, C1GALT1C1, CLTRN, SPIN2A, CD99, SLC25A5, NUDT11, AMOT, KLF8, TBL1X, ZMAT1, MORF4L2, SMIM10L2A, SLC35A2, GABRE, SMIM10L2B, HEPH, GPRASP2, TMSB4X, TCEANC, NBDY, KRABD4, NKRF, ZNF711, RENBP, BRWD3, SPIN3, PDZD11, VCF2, RBM3, PHKA1, GAB3, DCAF12L1, BGN, USP11, EFNB1, ARMCX1, GPC4, WWC3, FANCB, XK, VBP1, GDPD2, APEX2, NRK, MAGEE1, PLS3, TCEAL8, TIMM8A, HMGB3, SCML1, KDM6A, TMLHE, NUP62CL, HTATSF1, ARMCX4, DIAPH2, PABPC5, MED14, CCDC160, PRPS2, AMMECR1, GPKOW, TAB3, CHRDL1, TMEM185A, ZRSR2, PCDH19, TIMP1, SLC9A6, AKAP14, SLC9A7, EFHC2, TENM1, IRAK1, PUDP, CENPVL3, DUSP9, HCFC1, YIPF6, RAB9A, AIFM1, ANOS1, USP27X, ZNF280C, SYN1, LRCH2, SH3KBP1, GDI1, ZNF41, BEX2, WDR13, ELF4, TSPAN7, RAI2, IL13RA1, SUV39H1, RAB9B, PNPLA4, TBX22, HDAC8, LPAR4, NXT2, TXLNG, EOLA1, EMD, UXT, PRAF2, RPS6KA6, ZCCHC12, CETN2, XG, RNF128, PJA1, PRDX4, WNK3, CITED1, INTS6L, TSC22D3, CCNQ, DLG3, FUNDC1, FOXO4, NAA10, ARHGAP4, SOX3, RTL8C, FAM120C, CDKL5, ACSL4, MAOA, MAGED1, ATP11C, SLC38A5, MTM1, NAP1L2, PIM2, ITM2A, ARMCX5, PHKA2, TRMT2B, COL4A6, PGK1, TFE3, SERTM2, ASMT, TMSB15B, ZBTB33, COL4A5, TAF1, RBM10, HPRT1, SSR4, SLC25A6, APOOL, NDUFB11, TMEM47, PNMA6A, PCYT1B, MSL3, ADGRG2, PCSK1N, GSPT2, MED12, OPHN1, IQSEC2, KIF4A, SLC10A3, MAGEB2, OTUD5, TMEM35A, LAGE3, NHSL2, EBP, ARSD, TSPAN6, CDX4, CDK16, DDX3X, ZBED1, DMD, DNASE1L1, PLP2, EDA, FAM50A, STK26, MAGIX, ZNF81, CHM, PABIR3, ARSL, ZFX, KCND1, EIF2S3, PIGA, SHROOM4, MMGT1, MXRA5, ZNF674, PLXNA3, RTL8A, SAT1, MCTS1, SH3BGRL, CCDC120, GYG2, APLN, MTMR8, PTCHD1, CNKSR2, IKBKG, CUL4B, PRKX, SOWAHD, NLGN4X, TMEM164, SNX12, IGBP1, RPL36A, SYAP1, RPGR, GPR143, SPRY3, FGF16, PDZD4, VMA21, L1CAM, SLITRK4, GPC3, LHFPL1, HS6ST2, PSMD10, RP2, CXorf38, SLC6A8, UPRT, RTL8B, CD99L2, DKC1, FRMPD4, AKAP17A, AMER1, AR, KLHL15, PGRMC1, PBDC1, HDX, TRAPPC2, ZIC3, GABRA3, GRPR, BEX5, DACH2, ZNF75D, ZNF630, VCX3A, BRCC3, MID1, WDR44, ABCB7, ZNF182, TSR2, RAB33A, ZNF449, PCDH11X, ARMCX6, RBM41, BCLAF3, VCX3B, IRS4, ATG4A, USP9X, JADE3, NALF2, ZC4H2, AFF2, UBE2A, SMC1A, KLHL13, TAF9B, ARMCX2, NAP1L3, GPRASP1, TCEAL6, GABRQ, APOO, PHF8, DGKK, MAGEH1, GNL3L, ARHGEF9, TCEAL5, KANTR, IDH3G, ZNF185, TCEAL2, HTR2C, PORCN, SMARCA1, MSN, SLC25A14, TCEAL9, UPF3B, ACOT9, TAF7L, ZXDA, CHIC1, PPP1R3F, STEEP1, PRRG1, FMR1, BCAP31, ITGB1BP2, GRIPAP1, FAAH2, EOLA2, F8A1, HMGN5, RGN, ATP7A, USP51, F8A3, PIN4, PHF6, NDUFA1, WAS, STARD8, DHRSX, TBC1D8B, ZC3H12B, UBQLN2, ASB9, RBBP7, FTSJ1, PRICKLE3, SCML2, GEMIN8, SATL1, TNMD, TMEM187, EGFL6, SYP, OFD1, PIR, RAB39B, MAP7D3, PNMA3, RPL39, MORC4, KDM5C, FRMPD3, SLC7A3, PDK3, UBA1, SLC16A2, TMEM31, VAMP7, GPRASP3, PLP1, REPS2, POLA1, RPS6KA3, GPR173, CSTF2, ELK1, ZNF275, NUDT10, MAOB, RNF113A, MAGEA4, EIF1AX
Column: mmc4.xlsx-SEES2-X-linked_genes
Caption: is listed in the key resources table. The related statistical data is provided in **Table S3**  Table S3. Statistical data in scRNA-seq, related to Figures 1, 3, S2, and S5

Genes (467): SYP, CITED1, NAP1L2, MTM1, POU3F4, USP27X, RPL39, PLP1, TSPAN6, ZDHHC15, HAUS7, EGFL6, LAMP2, FGF13, CXorf38, TMEM31, UPRT, SPIN4, GPR143, FAM50A, MXRA5, CHRDL1, VMA21, FAM133A, TMEM187, ADGRG2, GABRQ, SMIM10L2A, MOSPD1, LRCH2, LDOC1, BEX1, SLC25A53, ABCD1, POLA1, CSTF2, ATP6AP1, ARMCX6, SCML1, ENOX2, CHST7, COL4A6, UBQLN2, MTMR8, FUNDC1, TBC1D8B, CDK16, MAGED1, SLC7A3, WDR44, UTP14A, PLXNA3, CHM, KLHL15, GDPD2, YIPF6, EIF1AX, ZXDB, PNMA6A, FOXO4, SH3BGRL, GPRASP2, STEEP1, FAM120C, VBP1, SLC35A2, PIR, BCLAF3, RPS6KA6, GPM6B, UBA1, ABCB7, MOSPD2, ELF4, PRRG1, CA5B, ARAF, AR, PIN4, SMIM10L2B, ARHGEF9, GSPT2, SYAP1, ACSL4, SMARCA1, ZBED1, TAB3, TSC22D3, CDKL5, ZNF711, SLC38A5, ATG4A, MORC4, ERCC6L, KANTR, RBM41, TXLNG, PBDC1, RNF113A, MED14, G6PD, PDK3, ZCCHC18, CETN2, FAM199X, GPKOW, PPP1R3F, MSL3, TMSB4X, CENPVL3, PRDX4, SLC9A7, TIMM8A, NAP1L3, KRABD4, ARSD, RBM10, OFD1, TBX22, JADE3, IGBP1, RBM3, SLC16A2, PRRG3, ZNF75D, HTR2C, AKAP17A, NDUFA1, CCDC160, BEX2, SLC6A8, CAPN6, PDZD11, THOC2, MAGED2, BEX4, ARMCX3, IQSEC2, KLHL13, BCORL1, FRMPD4, CCDC120, ZNF81, LHFPL1, PAK3, TAF1, CTPS2, RPL10, STK26, USP11, GK, AIFM1, SMC1A, MAOA, TAF7L, F8A1, SRPX, MAGT1, YY2, ZMAT1, ATP6AP2, UBL4A, KLHL4, RPL36A, APEX2, CENPI, VAMP7, ACOT9, USP9X, CACNA1F, MED12, RTL8C, HSD17B10, LAS1L, SNX12, TBC1D25, PTCHD1, ZNF182, APOOL, PRICKLE3, PRAF2, TIMM17B, PLP2, ZMYM3, TCEAL9, HEPH, VCF2, NLGN3, NDUFB11, TENM1, EDA, SMS, ZRSR2, ZFX, MAGEE1, TSPYL2, SPIN2B, NALF2, EFNB1, APOO, AMMECR1, FLNA, MAP7D3, DUSP9, SAT1, TRO, SHROOM4, WNK3, ARHGAP4, NKRF, USP51, TAF9B, COX7B, RBMX2, MTMR1, SLC25A14, SYN1, PHKA1, MMGT1, FTSJ1, HDAC8, UBE2A, AMER1, CASK, MBTPS2, SLC10A3, MSN, KDM6A, ALG13, PIGA, PGK1, ATP11C, EBP, ZNF275, PNCK, WDR45, MAGEH1, ARHGEF6, DIAPH2, IGSF1, FGD1, FAAH2, SLC25A6, STAG2, PHKA2, TBL1X, CLTRN, DCX, ITGB1BP2, IL13RA1, RAB39B, GPC3, C1GALT1C1, PCYT1B, FUNDC2, SMIM10, PORCN, BRCC3, PABIR2, DOCK11, SPIN3, TMLHE, PUDP, PLCXD1, IRAK1, IRS4, CCNQ, CUL4B, ELK1, TCEAL3, DCAF12L1, ZXDA, AMOT, GLA, MID1, TMEM35A, PCDH19, HUWE1, PNPLA4, SCML2, MBNL3, ZNF41, ARSL, TCEAL2, SHROOM2, ZBTB33, GABRE, SLC25A43, AP1S2, NONO, PQBP1, MPP1, FMR1, TCEAL8, TCEAL1, ATP7A, GPR173, FAM3A, DNASE1L1, GYG2, PCDH11X, PIM2, TSR2, SLC25A5, FRMPD3, FGF16, GPRASP3, HMGB3, RRAGB, SLITRK4, IKBKG, DACH2, ZNF185, KIF4A, ARMCX5, VCX3B, NRK, COL4A5, TMEM185A, EMD, EDA2R, CD99, NUDT11, CHIC1, PABPC5, ARMCX4, XIAP, GNL3L, OGT, RGN, RENBP, CCDC22, NSDHL, PDHA1, PNMA3, CLCN5, HMGN5, EOLA1, L1CAM, ZCCHC12, MID2, NUP62CL, LPAR4, MID1IP1, ZNF674, ITM2A, RPS6KA3, TFE3, SSR4, ZDHHC9, TRMT2B, RPGR, DHRSX, DYNLT3, PDZD4, PPP2R3B, UPF3B, ARX, PJA1, RP2, OPHN1, UXT, EFHC2, NHS, TNMD, TCEANC, PABIR3, ARMCX1, TMEM47, ZNF280C, IDS, ZIC3, OTUD5, BRWD3, DMD, MAGIX, DDX3X, TRAPPC2, TMSB15A, PHF8, MORF4L2, RBMX, PRKX, ZC4H2, TCEAL4, PHF6, TSPAN7, HCCS, GTPBP6, CDX4, RPS4X, NLGN4X, KLF8, EIF2S3, PLS3, HS6ST2, PRPS2, PGRMC1, IDH3G, SPIN2A, INTS6L, SH3KBP1, TMEM164, TMSB15B, LAGE3, ANOS1, WWC3, ATRX, SUV39H1, GDI1, BCAP31, SOX3, CMC4, RBBP7, TCEAL5, FHL1, GEMIN8, EOLA2, NKAP, BEX5, MECP2, ARMCX2, TIMP1, NXT2, RLIM, TCEAL7, SLC9A6, PRPS1, PCSK1N, RTL8A, GRPR, CNKSR2, ZNF449, MAGEA4, DKC1, NBDY, GAB3, PSMD10, NHSL2, ASMTL, HNRNPH2, WDR13, NUDT10, HTATSF1, NAA10, OCRL, XG, DLG3, KCNE5, MCTS1, SOWAHD, GPC4, CD99L2, HDX, HPRT1, RAP2C, GRIPAP1, RAB9A, HCFC1, CLCN4, BEX3, HDAC6, KDM5C, RTL8B, REPS2, RAB33A, FANCB
Column: mmc4.xlsx-SEES4-X-linked_genes
Caption: is listed in the key resources table. The related statistical data is provided in **Table S3**  Table S3. Statistical data in scRNA-seq, related to Figures 1, 3, S2, and S5

Genes (506): PGRMC1, IKBKG, ZMAT1, BRCC3, PHF8, PLCXD1, ZBTB33, G6PD, ARMCX5, RNF113A, CETN2, EIF2S3, LANCL3, GABRA3, GLA, MOSPD2, KDM6A, SPIN4, HUWE1, GPR143, NXT2, MORC4, REPS2, TMEM164, AFF2, NAP1L2, NAP1L3, RTL8C, RPL36A, CD99L2, TFE3, RPL39, MAGED2, MECP2, PJA1, CLCN5, ZNF41, IGSF1, SH3KBP1, SLC25A53, OTUD5, SSR4, COL4A5, MAGEE1, HNRNPH2, YY2, RAB9B, PRICKLE3, PLAC1, PCDH19, CHST7, PQBP1, SMC1A, PLS3, SCML1, GABRE, MSN, PIN4, TCEAL3, NUDT10, ARMCX3, FAAH2, AR, GPM6B, STEEP1, ELF4, TSC22D3, ARHGEF9, VSIG1, DLG3, KLHL4, ZNF280C, ATP7A, ARHGAP4, IQSEC2, NUDT11, APOOL, MTMR1, NLGN3, UBL4A, ZCCHC12, FAM199X, CENPVL3, PORCN, BCOR, AMOT, PUDP, TMSB15A, RTL5, CDKL5, XIAP, FUNDC2, GPRASP1, GPR82, OFD1, VMA21, OCRL, ARMCX4, PIGA, DNASE1L1, MAOA, PDZD4, DCAF12L2, RAP2C, DCAF12L1, ABCB7, ZNF185, L1CAM, PCSK1N, CLTRN, SATL1, PRPS1, SH3BGRL, ARHGEF6, CSTF2, F8A1, TMEM31, CAPN6, RP2, MED14, ARSD, BCLAF3, MTMR8, HS6ST2, HMGB3, ZNF182, COX7B, TCEAL5, PHF6, KCNE5, TCEAL8, ZNF630, DDX3X, SLC38A5, ATP6AP2, SHROOM2, OGT, DHRSX, NDUFB11, EIF1AX, ZDHHC9, INTS6L, DIAPH2, TIMM8A, RBMX, BEX2, RLIM, KIF4A, RIBC1, TIMM17B, NUP62CL, ZNF711, EFHC2, PNMA3, MID2, PDK3, TCEAL6, MAP3K15, RBMX2, TMEM185A, DGKK, RPS6KA3, SLC9A7, NKRF, STAG2, USP9X, AKAP14, SPRY3, MPP1, MTM1, CCDC22, IL3RA, TSPAN7, CTPS2, KLF8, PAK3, DCX, MAGEH1, CA5B, POLA1, EDA, ITGB1BP2, SLC25A14, UBQLN2, PAGE4, SLC9A6, RTL8B, EMD, ZMYM3, FLNA, DUSP9, RAI2, CMC4, PHKA1, CFP, GDPD2, HPRT1, PLP2, SYP, CSF2RA, PRRG3, TCEANC, TMLHE, DKC1, TRMT2B, ARMCX6, ZBED1, FUNDC1, ATP6AP1, MAGT1, GDI1, CUL4B, PLXNA3, WWC3, IRAK1, PPP1R3F, PSMD10, CD99, FRMPD4, TCEAL2, MSL3, SRPX, EDA2R, NKAP, SYN1, FHL1, PGK1, FAM120C, ANOS1, AMMECR1, ARMCX2, PPP2R3B, SMIM10, SMS, CCDC120, SLC35A2, ARAF, MMGT1, GPR173, KLHL13, MAGIX, ZNF449, USP51, PCYT1B, TBL1X, USP11, TCEAL1, RBBP7, AIFM1, NBDY, NDUFA1, WDR45, TCEAL4, IGBP1, SLC25A5, BCORL1, MAP7D3, GPC4, ASB12, STARD8, USP27X, RBM3, NONO, CASK, BEX4, SLC25A6, CLIC2, ZNF275, LAMP2, LHFPL1, SERTM2, SLC6A8, NHS, SLC7A3, LRCH2, FRMPD3, APOO, RAB9A, ERAS, XK, ACOT9, SHROOM4, PDHA1, PTCHD1, STK26, TCEAL7, COL4A6, BCAP31, MAOB, FAM133A, SOX3, CLCN4, OPHN1, ADGRG2, CACNA1F, MORF4L2, ATG4A, NLGN4X, CNKSR2, ZNF75D, PIR, GPRASP2, NEXMIF, GNL3L, HSD17B10, TRO, JADE3, CCDC160, FANCB, ZRSR2, RPGR, RTL8A, HDX, HDAC6, IDS, HAUS7, CHRDL1, LPAR4, AMER1, FMR1, TSR2, RPA4, ERCC6L, UBE2A, GEMIN8, WDR13, SAT1, AP1S2, GPRASP3, WDR44, HEPH, ZNF81, UPRT, RBM10, MBNL3, GABRQ, GRIPAP1, RBM41, MCTS1, CCNQ, APEX2, VBP1, TNMD, ZDHHC15, RAB33A, KANTR, FGF16, FGF13, KDM5C, AKAP17A, TIMP1, PCDH11X, PBDC1, TAF7L, CITED1, KCND1, ZXDB, GCNA, GPKOW, RGN, TMEM35A, CXorf38, RPS6KA6, SNX12, TSPYL2, SUV39H1, ZCCHC18, TAF1, GYG2, ZNF674, UBA1, HCCS, TMEM187, DOCK11, RAB39B, IRS4, MAGED1, NHSL2, SMARCA1, LDOC1, SLITRK4, SPIN2A, TBC1D25, HTR2C, FTSJ1, ABCD1, PRDX4, THOC2, HDAC8, F8A3, MOSPD1, GTPBP6, SYAP1, PNMA6A, RENBP, BEX5, VAMP7, ACSL4, CENPI, DACH2, SPIN2B, ZC3H12B, ZIC3, GRPR, ATRX, TRAPPC2, IDH3G, APLN, FOXO4, PLP1, YIPF6, LAGE3, PRAF2, UPF3B, PHKA2, PDZD11, NRK, FGD1, KLHL34, VCF2, DMD, GRIA3, NALF2, TAB3, CHM, LAS1L, KLHL15, MAGEA4, CHIC1, SMIM10L2B, GK, SLC10A3, ELK1, ALG13, FAM50A, PABPC5, WAS, TMSB15B, KRABD4, ASMTL, PNPLA4, SOWAHD, UTP14A, HCFC1, EFNB1, GPC3, HTATSF1, CDK16, MBTPS2, EGFL6, SLC16A2, MED12, POU3F4, TXLNG, TBC1D8B, ITM2A, ZXDA, XG, PRKX, NAA10, ARMCX1, MXRA5, SCML2, SPIN3, TMEM47, ZFX, FAM3A, NSDHL, PRPS2, PIM2, TENM1, SLC25A43, CDX4, BEX1, RRAGB, STS, VCX3A, TCEAL9, BGN, MAP7D2, PRRG1, GSPT2, RPL10, MID1, EBP, HMGN5, MID1IP1, GAB3, C1GALT1C1, ATP11C, IL13RA1, TMSB4X, DYNLT3, F8, ZC4H2, BEX3, WNK3, PNCK, UXT, TAF9B, ENOX2, MAGEB2, TSPAN6, BRWD3, RPS4X, SMIM10L2A
Column: mmc4.xlsx-SEES5-X-linked_genes
Caption: is listed in the key resources table. The related statistical data is provided in **Table S3**  Table S3. Statistical data in scRNA-seq, related to Figures 1, 3, S2, and S5

Genes (511): RAP2C, TCEAL4, ZNF674, BCLAF3, HUWE1, SLC9A7, ARMCX5, PIN4, APOO, SMIM10L2A, SLC7A3, NUDT10, CENPVL3, TMLHE, GYG2, PORCN, PIM2, FOXO4, ASMTL, FUNDC2, IDH3G, SPRY3, USP11, DHRSX, STK26, SMIM10L2B, SLC10A3, PAK3, LAMP2, NAA10, SLC9A6, WNK3, NALF2, SLC35A2, FUNDC1, PRAF2, RPL10, FAAH2, CLCN4, GRPR, MAP7D3, SH3BGRL, KANTR, STEEP1, CA5B, NHSL2, HNRNPH2, ELF4, PABPC5, RAB33A, DGKK, MAGEB2, BCORL1, CCDC120, TBC1D25, TCEAL5, RPL39, FGF13, EFHC2, BEX5, BGN, EIF1AX, DOCK11, IQSEC2, PRDX4, RAI2, GPR143, PNCK, RPL36A, MORC4, AMOT, GABRE, PJA1, MAOA, ZC4H2, FGF16, ARMCX2, PUDP, KLHL15, RBM3, APOOL, EIF2S3, PAGE4, OPHN1, TCEAL8, PLCXD1, PBDC1, RAB39B, SNX12, MBTPS2, MOSPD2, HTR2C, NONO, RP2, SLITRK4, EBP, MAOB, SYAP1, NEXMIF, GK, HMGB3, CDKL5, IL13RA1, ADGRG2, PSMD10, NUP62CL, SLC25A6, TIMM8A, PPP1R3F, TMEM47, OCRL, CHRDL1, NKAP, GPC4, ACOT9, NBDY, DACH2, TAF9B, DDX3X, ARHGAP4, VMA21, PLP2, GPR82, ITGB1BP2, GABRA3, G6PD, WDR45, NAP1L2, CHST7, CDK16, SLC6A8, TFE3, TMSB15B, ZFX, HCCS, TMEM164, DIAPH2, IRS4, STAG2, CFP, HAUS7, TRO, EFNB1, SPIN2B, TMSB4X, F8A3, SPIN2A, ARHGEF9, ENOX2, KRABD4, RPGR, SYP, TRMT2B, LDOC1, VBP1, JADE3, CCNQ, TBL1X, XIAP, FAM133A, MTMR1, RPS6KA6, ZDHHC9, CETN2, RAB9B, EMD, BCAP31, ATP6AP2, RTL8A, GLUD2, ATG4A, VCX3B, RNF128, ATP6AP1, GDI1, TCEAL3, KDM6A, PRICKLE3, MID2, IRAK1, PLP1, VCF2, NUDT11, EGFL6, PRRG1, KLHL4, KDM5C, AKAP14, WWC3, FAM120C, SLC16A2, ZMYM3, RENBP, PHKA1, RPS4X, AKAP17A, CDX4, L1CAM, RBM10, CSTF2, CNKSR2, USP27X, DKC1, SLC25A5, NAP1L3, ERAS, TMEM187, TSR2, TAF7L, KIF4A, ELK1, AMMECR1, UBQLN2, SUV39H1, RTL8C, HS6ST2, SOWAHD, UXT, PGK1, UPF3B, SYN1, ERCC6L, MAGEE1, SH3KBP1, UBA1, ABCB7, PDHA1, TAB3, MSN, TIMM17B, PNMA6A, PDZD4, ZRSR2, HCFC1, PNPLA4, SMARCA1, ZXDA, SHROOM4, TXLNG, BRCC3, ZNF280C, ARHGAP6, FGD1, TCEAL6, MAGIX, PCDH11X, PRRG3, VAMP7, XK, DUSP9, TMEM185A, ANOS1, SMS, WAS, MBNL3, ARAF, HEPH, ARHGEF6, BEX2, PRPS1, ZNF182, GRIA3, FLNA, ZXDB, LAGE3, MECP2, ARHGAP36, RTL5, GPKOW, MAGED1, TSC22D3, TMEM31, HDX, PIR, ARMCX3, NDP, KLF8, ZNF711, ZIC3, SLC25A43, KCND1, SCML1, OTUD5, FAM199X, GPRASP3, EOLA2, ZCCHC18, SOX3, GAB3, PABIR2, ZNF275, GPM6B, MAGT1, LANCL3, THOC2, PCDH19, PQBP1, GPRASP1, APLN, SLC25A14, NDUFA1, TCEAL9, UBE2A, LPAR4, F8A1, TCEANC, KLHL13, TMSB15A, GEMIN8, COL4A6, TENM1, TRAPPC2, BRWD3, ARMCX6, SRPX, IGSF1, LAS1L, GRIPAP1, FHL1, RPA4, BEX1, MORF4L2, CUL4B, CCDC22, SMC1A, MTM1, PTCHD1, SSR4, CAPN6, HTATSF1, CITED1, TSPYL2, C1GALT1C1, CXorf38, TIMP1, POU3F4, PRKX, DNASE1L1, OGT, AFF2, NSDHL, APEX2, PIGA, AR, DYNLT3, MID1IP1, LRCH2, CLCN5, NLGN4X, ZNF75D, RBMX2, TCEAL2, MAGED2, CASK, USP51, PCSK1N, PHF8, UPRT, MAGEH1, LHFPL1, RBBP7, AP1S2, RLIM, DCAF12L2, GABRQ, POLA1, UTP14A, RNF113A, MED14, RPS6KA3, ZDHHC15, ZNF449, MMGT1, GNL3L, HSD17B10, PLXNA3, PDK3, AMER1, TCEAL7, MPP1, CHIC1, KCNE5, MCF2, GTPBP6, SCML2, ZMAT1, TSPAN7, EDA, DMD, ASB9, SPIN3, BEX3, EDA2R, ATP11C, ARSD, TSPAN6, INTS6L, GDPD2, COX7B, TNMD, MCTS1, RBMX, RTL8B, F8, RGN, GPC3, CSF2RA, CTPS2, WDR44, CLTRN, NRK, MID1, RIBC1, CCDC160, DLG3, SHROOM2, PHF6, IDS, RRAGB, ARSL, ZCCHC12, WDR13, ZC3H12B, FTSJ1, ZBTB33, TMEM35A, ZNF185, RAB9A, COL4A5, REPS2, PPP2R3B, ITM2A, SAT1, HDAC6, GSPT2, ZNF157, PHKA2, SMIM10, PGRMC1, FMR1, HDAC8, PDZD11, SLC38A5, MXRA5, FAM50A, GCNA, NDUFB11, USP9X, STS, IGBP1, BCOR, PLS3, IKBKG, PNMA3, ZNF41, CD99, DCX, NHS, ALG13, NKRF, GPRASP2, PCYT1B, MED12, AIFM1, IL3RA, ATP7A, GPR173, EOLA1, PRPS2, SATL1, OFD1, UBL4A, DCAF12L1, CENPI, MTMR8, ARMCX4, TBC1D8B, FANCB, NLGN3, CHM, HMGN5, YY2, XG, CD99L2, ATRX, BEX4, FAM3A, FRMPD3, ACSL4, CMC4, YIPF6, KLHL34, SPIN4, ZNF81, MAP3K15, ABCD1, MSL3, MAP7D2, ARMCX1, HPRT1, MOSPD1, ZBED1, ZNF630, CACNA1F, RBM41, PABIR3, TAF1, TCEAL1, GLA, SLC25A53, NXT2
Column: mmc4.xlsx-SEES7-X-linked_genes
Caption: is listed in the key resources table. The related statistical data is provided in **Table S3**  Table S3. Statistical data in scRNA-seq, related to Figures 1, 3, S2, and S5

Genes (457): TMEM31, GABRE, OGT, NAA10, TMEM35A, RENBP, TRO, TENM1, GDI1, HNRNPH2, CTPS2, PLCXD1, NKRF, CD99, DHRSX, HS6ST2, LAMP2, TCEAL4, LRCH2, TXLNG, PRPS1, BEX2, CLCN5, TMSB15A, KLF8, HCCS, USP9X, RPGR, NUDT10, IRS4, GSPT2, AMOT, CASK, WDR13, RPS6KA3, MBNL3, SH3BGRL, TMEM185A, MID1IP1, PIGA, SYAP1, JADE3, GTPBP6, EFHC2, POLA1, ZCCHC18, PDZD11, CAPN6, IDH3G, FRMPD4, IKBKG, PLXNA3, PDK3, PRRG1, TIMM17B, CHIC1, TAB3, WNK3, ZNF185, RAB9A, CETN2, MAGED2, PRAF2, APOOL, RAB33A, CDKL5, OCRL, MAP3K15, ATP6AP2, KLHL13, DIAPH2, PCDH11X, GPC3, PBDC1, MORF4L2, ZNF674, ATP11C, TAF1, MAGIX, BEX4, FAM50A, ERCC6L, BCLAF3, GPM6B, PTCHD1, ZXDB, PHF6, SLC25A14, COL4A5, PHF8, DLG3, CDK16, NONO, ASMTL, OFD1, TCEAL9, LPAR4, HDAC8, ATG4A, SYN1, PIN4, CA5B, AR, TCEANC, ZNF182, AP1S2, EGFL6, UBL4A, CHM, SATL1, CSTF2, NXT2, MAGED1, DOCK11, SMC1A, PABPC5, MSN, RPL10, TCEAL2, PRICKLE3, TAF9B, SUV39H1, ZNF449, AKAP17A, HUWE1, PNPLA4, TMSB4X, G6PD, PRPS2, INTS6L, ACSL4, SPANXB1, BEX5, GDPD2, DDX3X, SPIN2B, VMA21, CENPVL3, EBP, PORCN, IDS, PNCK, UTP14A, GABRQ, ZC3H12B, ZNF711, RPL36A, CXorf38, FUNDC2, HMGN5, SLC9A7, SH3KBP1, PJA1, PHKA1, ARMCX5, VAMP7, PUDP, ZNF280C, RPS6KA6, RPL39, TMSB15B, GK, SLC9A6, EIF1AX, CHST7, PAK3, ARHGEF9, CCDC120, PCDH19, MAGEE1, LHFPL1, UXT, SPIN3, TCEAL3, EDA, LAS1L, ARHGAP4, DMD, CLCN4, WDR44, FHL1, CHRDL1, DUSP9, FAM3A, TNMD, AFF2, KLHL15, SOWAHD, PDZD4, PPP2R3B, TSC22D3, KCNE5, GPR173, RPS4X, MORC4, GNL3L, UBA1, RAB39B, FMR1, SMIM10L2B, MED14, APOO, HDX, NUDT11, PGK1, SLC25A43, POU3F4, SMIM10, RP2, GPR82, FUNDC1, FOXO4, NRK, ATP7A, PIR, PAGE4, TCEAL5, SLC38A5, PRKX, FTSJ1, C1GALT1C1, FLNA, TBC1D25, HMGB3, TCEAL8, ZNF75D, ZNF81, BRWD3, CENPI, NLGN4X, BEX3, USP27X, COL4A6, SLITRK4, PPP1R3F, HPRT1, RTL8C, IQSEC2, ZC4H2, TFE3, ELK1, RPA4, ADGRG2, ARMCX3, SRPX, SMS, BRCC3, OTUD5, FAM199X, SMIM10L2A, SCML2, MED12, PNMA6A, CACNA1F, ABCD1, IRAK1, RBM41, MTMR8, SPIN4, CLTRN, GPRASP3, ZMYM3, NAP1L3, CCNQ, MOSPD1, DNASE1L1, NLGN3, HCFC1, SYP, PLP1, RBM3, GPR143, ZDHHC15, TCEAL1, GPC4, UBE2A, IGBP1, ENOX2, PRRG3, ABCB7, TMLHE, EFNB1, MID1, GRIPAP1, TCEAL7, MPP1, USP11, SCML1, UPRT, PNMA3, BCAP31, MOSPD2, NSDHL, SLC6A8, REPS2, RAP2C, THOC2, GPRASP2, MBTPS2, TMEM187, WWC3, HTR2C, ARMCX6, BEX1, ZBED1, FAM133A, OPHN1, PRDX4, NHS, HSD17B10, SPIN2A, SOX3, EIF2S3, RTL8A, AMER1, L1CAM, MCTS1, KDM6A, SLC25A5, TSPAN7, NAP1L2, ARMCX2, ARAF, SAT1, TBL1X, MSL3, PDHA1, WDR45, XIAP, KRABD4, CUL4B, MAP7D3, SLC25A6, PIM2, HAUS7, MAGT1, SNX12, USP51, RGN, ZBTB33, MMGT1, ZFX, PQBP1, RBMX, RBM10, CITED1, TBC1D8B, SLC25A53, GPRASP1, GEMIN8, IGSF1, RNF113A, TRMT2B, NDUFA1, PHKA2, CMC4, FGF13, BCORL1, ALG13, F8A1, CD99L2, MTM1, FAAH2, CCDC160, MECP2, SLC35A2, GRPR, RRAGB, NHSL2, YIPF6, TMEM47, HTATSF1, TRAPPC2, COX7B, DCX, ARHGEF6, NBDY, TIMP1, TSR2, DYNLT3, ARMCX1, SLC7A3, FGD1, LDOC1, TSPYL2, ANOS1, ZMAT1, RLIM, MAGEH1, RTL8B, MAOA, VCF2, APEX2, EDA2R, SLC10A3, ZNF275, PCYT1B, SHROOM2, UPF3B, AIFM1, FGF16, CDX4, PGRMC1, VCX3B, CNKSR2, UBQLN2, TIMM8A, ZDHHC9, PCSK1N, HDAC6, ZIC3, EMD, SMARCA1, KIF4A, SSR4, ACOT9, ZRSR2, FANCB, DKC1, NALF2, NUP62CL, PSMD10, AMMECR1, GPKOW, NKAP, FAM120C, NDUFB11, ARSD, KLHL4, KANTR, SLC16A2, TMEM164, TSPAN6, PLP2, STAG2, RBMX2, PLS3, ITM2A, STK26, BCOR, GLA, MAGEA4, GCNA, MTMR1, HEPH, LAGE3, KDM5C, IL13RA1, DACH2, ZNF41, STEEP1, VBP1, ATP6AP1, ATRX, CCDC22, RBBP7, ARMCX4
Column: mmc4.xlsx-SE1-res-5a-X-linked_genes
Caption: is listed in the key resources table. The related statistical data is provided in **Table S3**  Table S3. Statistical data in scRNA-seq, related to Figures 1, 3, S2, and S5

Paper: PMC9795333 (part 3 of 6)
